Paper: PMC4869753
Gene lists read by software from the paper's tables and supplementary files (Rummagene). Names were converted to human gene symbols, whatever the organism studied; row order is not kept.

Column: 432_2016_Article_2147.nxml--Gene_symbol
Caption: only inhibin beta A (INHBA) and plasminogenactivator urokinase (PLAU) showing lower FC values (Table **4**)  Results of quantitative PCR validation of selected genesLearning setaPOSTNCOL11A1SFRP2DSPG3ITGBL1LOXMFAP5FAPINHBAPLAU
Genes (94): CXCL12, DCN, FYB1, MMP2, ASPN, GJB2, CDH11, PDLIM3, ALDH1A3, LUM, MEGF10, GUCY1A1, FBN1, COLEC12, COL5A1, DEPDC7, CRISPLD2, CCDC80, TMEM158, EDNRA, MFAP5, SERPINF1, EPYC, ZEB2, ISLR, TIMP3, EVI2A, EDIL3, LY96, PLAU, NEXN, SFRP2, SAMSN1, LOX, SULF1, RAB31, MICAL2, PLXNC1, SLAMF8, WIPF1, PLN, SHISA2, LAMA4, LOXL2, OLFML1, VCAN, INHBA, FN1, AEBP1, ITGBL1, CYP7B1, FNDC1, SPARC, CALD1, SNAI2, LRRC15, SMOC2, MMP11, COL1A1, COL12A1, COL3A1, THBS1, COL8A1, CTHRC1, TFEC, HOXA3, ADAM12, FRMD6, THBS2, VCAM1, HEPH, MOXD1, TMEM176B, GLT8D2, POSTN, SDC1, CXCL14, VGLL3, QKI, SFRP4, MSRB3, COL5A2, COMP, COL6A3, TNFAIP6, HSD17B6, COL10A1, COL11A1, F2R, FAP, CTSK, PRRX1, TWIST1, OLFML2B

Column: 432_2016_2147_MOESM10_ESM.xlsx-151_probe_set_signature-Unnamed_2; 432_2016_2147_MOESM10_ESM.xlsx-unique_genes-Unnamed_2; 432_2016_2147_MOESM10_ESM.xlsx-COL11A1_signature-Unnamed_2
Caption: Supplementary material 10 (XLSX 65 kb)
Genes (96): ZEB2, SAMSN1, CCDC80, HEPH, CALD1, MICAL2, DEPDC7, LUM, MEGF10, INHBA, ASPN, FRMD6, FBN1, AEBP1, SMOC2, COL8A1, OLFML2B, CTSK, GJB2, NEXN, EVI2A, COL12A1, PLAU, FYB1, COMP, CXCL14, LOXL2, PLN, SPARC, OLFML1, COL3A1, COLEC12, EPYC, VCAM1, SHISA2, TWIST1, COL10A1, TMEM200A, EDNRA, FN1, TNFAIP6, GUCY1A1, ADAM12, CRISPLD2, WIPF1, ITGBL1, PLXNC1, EDIL3, F2R, MMP11, CXCL12, GLT8D2, THBS1, COL1A1, LOX, MOXD1, SLAMF8, RAB31, FNDC1, HOXA3, PRRX1, CDH11, TMEM158, QKI, DCN, FAP, SFRP2, VGLL3, COL5A1, POSTN, TMEM176B, VCAN, SFRP4, SNAI2, MMP2, COL6A3, SULF1, CYP7B1, THBS2, TIMP3, ISM1, SDC1, SERPINF1, LY96, ISLR, COL11A1, LRRC15, MFAP5, TFEC, ALDH1A3, HSD17B6, MSRB3, LAMA4, CTHRC1, COL5A2, PDLIM3
